Paper: PMC10885894
Source: Rummagene, which extracts columns of genes from supplementary tables. Genes are given as human symbols even where the study used another organism, and not in the table's order.

Column: animals-14-00635.nxml-Table_2-Swiss-Prot_Annotated_Entries-Homo_sapiens
Genes (12): ADAMTS1 ADAMTS20 BMP1 CRISP2 EEF1AKMT4-ECE2 GLIPR1L1 HYAL1 HYAL4 MME PRSS8 TLL2 TMPRSS3
